Paper: PMC7822952
Source: Rummagene, which extracts columns of genes from supplementary tables. Genes are given as human symbols even where the study used another organism, and not in the table's order.

Column: main.nxml--Gene
Caption: given in methods, and the proteins included in the multiplex assay are shown in **Table 1**  Multiplex panel of proteins listed with their corresponding gene names and cellular locationGOT1CTSHPEBP1CTSZAKT1GALNSBHMT1LAMP1HEXALiterature research NCL biomarkerCTSL1TPP1PAMGM2ANAGACLN5 and CLN6 sheep (label free proteomics)LEAP2DSC2SCGNLAMP2CLN6 sheep (label-free proteomics)CTSB
Genes (19): PAM CTSH SCGN GOT1 CTSB TPP1 LEAP2 CTSL GM2A DSC2 BHMT LAMP2 NAGA GALNS AKT1 LAMP1 CTSZ HEXA PEBP1

Column: mmc2.xlsx-Targeted_LC-MSMS_patient_analys-Group
Caption: Data S1 Data file of exported proteomics datasets related to Figures 1–5
Genes (6): TPP1 CLN5 PPT1 CLN3 CLN6 MFSD8
